Paper: PMC11699042 (part 1 of 3)
Source: Rummagene, which extracts columns of genes from supplementary tables. Genes are given as human symbols even where the study used another organism, and not in the table's order.

Column: 41467_2024_55340_MOESM4_ESM.xlsx-A-673strains_different-gene_ids
Genes (80): MYO16, SYNE1, CDX2, CIDEC, DNAH5, ADRB2, MYO3A, PSMB8, ORC4, VWA5A, REXO1, ADGRV1, CDON, LTBP4, PLA2G3, FANCM, APOB, PIK3AP1, KIAA0319, GJB7, ATP8B3, HLA-DQB1, DST, SHD, WDR17, IL7R, CD226, MUC16, CHTF18, MTRR, PCDH15, CSPG4, TCF3, IL19, OBSCN, TNXB, QSER1, MAP1B, GCKR, C1QTNF6, DYNLT2, GATB, CD109, DNHD1, CHRNA9, RDH8, DYNC2H1, OR8K1, LONP1, PDZRN4, IL2RB, TGM1, MMP27, SNAP47, TRIML1, VEZT, NPAT, GDPD4, MMUT, OR4D6, OR10H3, CEP57L1, DNAAF2, OR8A1, OR10S1, CNGB1, UNC5B, NOC3L, LTK, LRTM3, GPRC6A, SLC28A1, KATNIP, SEC23IP, CDH7, GOLM2, PRTN3, DSCAML1, FGFR4, PDHX

Column: 41467_2024_55340_MOESM4_ESM.xlsx-A-673strains_different-gene
Genes (84): TGM1, FANCM, LTBP4, SEC23IP, CHRNA9, GATB, MMP27, UNC5B, OR8K1, MYO3A, SHD, FGFR4, VEZT, WDR17, IL19, ATP8B3, GOLM2, DNHD1, RDH8, PDHX, SNAP47, OR8A1, LONP1, CDH7, DST, ORC4, CD109, ADGRV1, CDON, KIAA0319, MUC16, OR10S1, TBC1D30, QSER1, C1QTNF6, SYNE1, GJB7, IL7R, PSMB8, HLA-DQB1, CNGB1, PCDH15, SLC28A1, CIDEC, CECR2, VWA5A, DYNLT2, LRTM3, TNXB, ADRB2, CDX2, OR10H3, GCKR, MMUT, ADAMTS16, PIK3AP1, MYO16, MAP1B, CHTF18, CD226, TCF3, PRTN3, MTRR, GDPD4, CEP57L1, PLA2G3, DYNC2H1, APOB, CSPG4, LTK, PDZRN4, IL2RB, NOC3L, DSCAML1, KATNIP, OBSCN, GPRC6A, CDKN2A, DNAAF2, TRIML1, REXO1, NPAT, OR4D6, DNAH5

Column: 41467_2024_55340_MOESM4_ESM.xlsx-MHH-ES-1_different-gene_ids; 41467_2024_55340_MOESM4_ESM.xlsx-MHH-ES-1_different-gene
Genes (70): KCNC4, OBSCN, CYP4B1, CCDC38, CYBRD1, PIWIL1, CMKLR2, AMPD1, EXTL1, TTLL10, KIF17, LGALS3, LEPR, OTUD3, EXO1, NUP210L, OSCP1, IGHMBP2, PLA2R1, FHAD1, SWT1, SRGAP2, HHIPL2, SYT6, SPHKAP, PRSS56, SPAG17, CFAP74, FAT2, TRIM33, LRP1B, CCSER1, MIIP, COA7, ARSB, INPP5D, KIAA1614, NEB, SLAMF1, MKI67, EXPH5, BLZF1, ATG16L1, BLTP3B, IFT46, CEP85, FGA, TNFRSF1B, DNAJC15, SAG, IGFN1, CTH, POLR1B, MROH2A, MTHFD1, PRRC2C, PRDM16, LRP2, TTN, USH2A, RYR1, IFIH1, WDR17, TCHH, CATSPER4, MTMR11, MTHFR, TNN, MMEL1, SZT2

Column: 41467_2024_55340_MOESM5_ESM.xlsx-A-673-promoter
Genes (1782): PRDM1, PAX9, LAMP3, GCHFR, PCDHGA5, CRHR2, ZBTB8B, AMER3, TPO, GAL3ST3, KCNU1, CYP1B1, NMUR1, LRATD1, TRPS1, METTL24, TWIST1, SBSPON, ZEB1, SLC6A11, KRT18, BIRC3, DDOST, HOXD1, FBRSL1, LRRC56, SLC35D3, NWD2, DLC1, TXNDC11, FBXO27, KCNK5, LIN28A, KIFC3, CDH3, PXDNL, C6orf141, TMEM238, NR4A3, TNFSF11, ZNF667, ACSS1, CASD1, KCNJ2, LEKR1, PRDM5, NKX2-4, HNF1B, MT1E, GLS2, DDRGK1, RAP1GAP, CEP41, RNF135, LRRC75B, TNFRSF18, ZMYND15, ELAPOR1, SPATA18, SLC1A3, ZNF135, ACAA1, OLIG1, SEC62, MOV10L1, PAX3, STK33, SLC25A10, ZNF875, ADGRV1, LAMB3, GSX1, ASIC4, WNT2B, HIF3A, MTX1, RD3L, BSG, ACRBP, TNFRSF10A, ALDH1L1, PCDH20, ZNF585A, NXPH1, CEMP1, KCNH8, HMGA1, MMP15, ZNF471, CEND1, FAIM, C7, SPINT1, AQP5, CYBA, RASGEF1A, SOWAHB, TTK, BACE2, HOXC12, ZNF501, FGF4, LRRTM2, PARP9, SH2D3A, IRF6, DMC1, GJD2, TRIM6-TRIM34, KIRREL2, AMER2, ACTL10, ZNF154, DPP6, ZNF382, MAP2, CACNG8, PPCS, ANGPTL4, PPM1M, FBXO6, WHR1, ARHGAP27, ACTA2, CNGB3, ENPP4, SPEG, HMCN2, CBX6, SNAP91, AKR1E2, ZNF785, COL9A2, FOXP4, PRRG4, DRD4, CPPED1, NTN4, PRR36, GPR137, INAVA, FBXL7, TBX20, MLPH, BCL2L10, ZNF662, PI4K2B, SECISBP2L, NAT16, TACR3, FGFR1, MSMP, ZNF483, CHRM2, HOXA5, DACT1, SLC6A3, TNFRSF10D, GPR27, PDGFRB, GNAQ, PCBP1, RAB32, BHLHE23, CGAS, PTGR1, ZNF793, ADAM12, AHCY, MATCAP1, BCAT2, DEGS2, ALOX15, CDKL1, BDP1, GNAT2, STXBP2, FOXRED2, TET2, GPR3, DAW1, RIMS2, GPX7, GLRA3, DGAT1, EPB41L3, ZNF808, C8orf48, PHOX2A, NUDT19, SH3TC2, SH2D4A, GALNT13, PLOD2, HAS3, CROT, LFNG, SNX32, ABHD8, SPDYA, PDGFRA, BMP3, PCDHA3, CLDN7, MPLKIP, PLTP, MYEOV, SORBS2, ZSCAN12, TAGLN3, GTPBP8, NNT, IHH, SIGIRR, ZNF132, CHAD, NSUN7, KLLN, SYK, TTC12, FOXG1, MUL1, HCAR1, RARRES1, MTMR11, PSTPIP2, TGFBI, WDR36, CYP20A1, HMCN1, MAL, C2CD2, CLUH, SALL1, RASSF10, ST8SIA5, H2BC3, SPAG1, SCG2, FEZF2, STAT6, SPRY2, ELAVL2, CDK2AP1, HIVEP2, CPM, LYNX1, SPOCK2, C6orf132, LPAR1, NCAN, SLC5A8, IL16, ARMC3, SERPINB1, TTC22, MRPS21, FLI1, CNTNAP5, SSTR1, SIX3, ATP2C2, CCDC80, PITX2, GPD2, ELMOD2, CMBL, MAGI2, TTLL9, RUBCNL, ZFHX3, G3BP1, CHAT, IFIH1, RYR1, SLC30A10, RNLS, CXCL12, SLC24A4, GPR183, FAM110C, RNF208, DSC3, ACVRL1, SLC16A8, MKX, ARSG, PRDM14, SLC24A2, DPYS, ZFR2, CCK, SLC38A4, TMEM200B, VAX1, HS3ST2, AP2M1, LY6G5C, PTF1A, TM2D3, RNF39, CTXN2, KRTAP24-1, PFKFB2, TP73, ASTE1, H2AJ, HSPB6, TRIM71, CCND2, RNF180, PPP1R36, OSMR, NCAM2, INSRR, ATG7, FRK, LIPG, OLFML2A, TNS2, CADPS, GGT1, TMEM106A, SLC40A1, ZKSCAN7, CCDC184, NKAIN4, MYO5C, GNAS, CD96, PPT2, KL, SLC5A7, MAL2, SLC27A6, H2AC14, ZC3HAV1, RHOBTB1, PCDHGA7, TYMP, TMEM242, ZMYND12, PLEKHG3, SORBS3, P2RX5, TBX6, PRKD2, TMEM88, MAN2A1, GPR75, CAVIN3, SOX21, LHX9, KCNK13, ZNF606, CNTN6, GALNT9, SYT9, SLC22A15, MATN3, GFI1, PIK3R1, NPB, EFCAB13, CFAP161, PDLIM4, MSRA, PIEZO2, ZSCAN1, SOX17, CCDC68, SHROOM3, ETV5, CLDN10, PYY, DGKA, ANKRD35, KLF11, PPL, MYL9, COL18A1, CDH1, TRPC6, TBXT, SSPN, C16orf86, PSMG1, DKK3, GATA5, FGF1, LTB4R2, EREG, FABP3, OSR2, FOXC2, ZNF214, EXD1, DNAH14, GALNTL6, LTBR, NKX2-3, ZNF761, RNF152, KRTAP19-8, STAMBPL1, DTX3, PRR18, DHX58, TFF3, CA2, ATP6V1C2, IL15, ASCL2, ERICH3, ZNF671, IRF7, PODN, FOXB2, TNFSF12-TNFSF13, PCSK1, KIAA1755, KLK7, ADCY8, TLX2, ADCYAP1, HLTF, GOLGA4, NPAS4, ABCB1, C3orf18, RHOJ, GFRA1, ZNF562, RPL26L1, CYTL1, CTHRC1, RAB4A, CISD3, TPM2, TFCP2L1, VWA1, GPR85, LONRF2, COL9A3, CLDN18, CLEC2L, ZNHIT2, OCA2, LHX1, RAB37, CPT1B, PALM2AKAP2, COL1A2, MMP23B, VPS16, SLC43A3, WNT5A, MGST2, FN3K, KCNE3, PTTG1IP, ST14, VWCE, MSI2, PPP1R14A, EXOC3L2, B3GNT7, NPTX1, SPHKAP, CAMK1, CENPA, EDN3, TBR1, CD34, PFN3, SPAG6, ASIC2, WNK2, ABLIM3, AIRE, ZSCAN30, KCNK1, COL4A4, MGA, RFX8, ABHD3, SLCO2A1, CDIN1, GPRC5C, CCDC107, PIAS1, TAS2R40, GRIN1, PIP4K2C, OVOL1, VIPR1, DCP2, RGS11, HTR1B, OBI1, ESR1, TAPBP, TMEM120A, PDE1C, SHISA9, LACC1, LAD1, TNFRSF1B, PEX2, FABP9, CCNA1, YBX2, HNMT, NIPSNAP3B, HOXA11, PCDHGA2, GALNT16, ITPR2, CD300LD, SMC1B, SPTBN4, HYI, PAX1, LY75, EML1, ZNF570, GXYLT1, ATPAF1, PMP22, EXD2, SETD9, FUCA2, OPCML, DEPDC7, HOATZ, ST8SIA3, RUNX2, C10orf53, DLGAP1, DUS1L, ZNF420, LMX1A, LTK, TRIM14, SERPINB9, FRZB, TRAF1, HOXD9, DLGAP4, CLDN14, SGCE, H3C3, DNALI1, ZFP36L1, CARNS1, DNAH7, PTCHD4, MFSD2B, STAT4, DHH, YPEL3, ALX3, SFXN4, NEUROG1, LBX2, LHX2, FKBP11, PCDHGC4, PITX1, DUSP23, TMEM171, PGPEP1, SOX14, TIGIT, WNT10A, FOXE1, WNT3, BDNF, ENO4, MCEMP1, MYCBPAP, CHRNB1, CAMK1G, DUSP14, TRAF6, PSMD2, MT1M, SOX11, DPP10, EIF4E3, PRXL2A, TEX36, ZBTB20, ECHDC2, HBM, SLFN13, NHLRC1, TTYH2, ZIC4, ST6GAL2, MAFA, NRDE2, FOXL2NB, SACK1F, NHSL1, AGBL4, COXFA4L2, HRAS, POU2AF3, ZNF677, THBS3, CYP24A1, RNF175, TRH, H3C8, NIPAL3, CIDEB, WNT1, DDAH1, RAB38, DLG1, DNAJC4, ELOVL4, NEK10, FAM114A1, GAL, SEPHS1, ZNF528, TRIL, CYB561, PTPN21, AP1G2, ANKRD34B, SLC30A8, EPSTI1, HCK, FBN2, USP44, PCK1, TUBD1, MNS1, OPRD1, DNASE1L2, ADCY4, DKK1, OR6K3, OTX2, COX4I2, MYD88, SFRP5, CDX2, GRIN2A, BARHL1, KCTD20, PET117, ZNF544, PTPN5, PTPA, SPINT2, TOX3, ZNF432, HOXB2, SLC26A9, CFAP20DC, MIXL1, WNT2, SULF1, EGFL8, ENTPD3, LMCD1, CD2AP, TENT4B, KLC3, JAK3, INSM1, ZER1, SLBP, ELOVL7, PPP2CA, SYPL2, SEC31B, SCPEP1, DBX1, EDNRB, ANKMY1, ALPK2, FAM174A, SERTAD2, LURAP1, TSPAN15, GRIN2D, ATXN7L1, SLC25A39, MYO15B, CFAP221, SYBU, CECR2, GRB7, ZNF561, CCDC63, ATOH8, ABI3, CARMIL2, ZFP42, SEPTIN5, GPR137B, GPATCH2L, FBXO30, GLMP, CCN2, RANBP17, GALNT17, NKAIN3, OLIG3, RPP25, TMEM121, B4GALNT2, NFKBIZ, MEIOC, HMGCLL1, OR4S2, DLEU7, CHGA, PYCARD, RRM1, ZMYND8, TRIM17, ASPG, DGKZ, TMEM240, TTN, RHCG, MAPK13, TBX2, VARS2, HOXA3, MARCHF11, NFXL1, SLC35D2, ERGIC3, HR, AOX1, ANO8, HSBP1L1, NFIX, PDZRN4, VENTX, CRYGN, TMEM91, PEG10, GFM1, MITF, GLIPR1L2, PPP1R13L, FUT4, VSX1, OXTR, MEI1, PRTG, CCNB1, GHDC, HOXA6, GABRB2, SAMD13, GRM6, MUC15, IRAK1BP1, SORCS3, RNF41, RFX6, GPR6, FBXO39, TXNRD1, IFITM5, BNC1, RAB3D, SNRPF, LCN15, PLAAT5, TCL1A, KLHDC7A, SPEF2, GABRB1, TMEM42, CRPPA, SHISA4, ABHD10, DHX40, DYNLT5, BTG4, PADI2, NDRG1, NEFM, PLSCR2, CSMD2, GALNT3, UHRF2, FOXI2, TRABD, ZSWIM2, SCT, ELN, AJAP1, H4C13, RFTN2, CIART, ADRA1A, AS3MT, BORCS8-MEF2B, GULP1, TRNP1, TRIM59, HOXB13, FAM184B, SIAH3, UNC5D, ZNF560, ADPRH, LHX8, DDR2, STPG2, ALKAL1, LRRCC1, PTPRN, EIF3L, TMBIM1, RPS6KL1, ZNF433, MAD2L2, EHBP1L1, H4C6, SLC16A7, PRRT1, HSPB1, OTUB1, TLL1, COL1A1, ACTR3C, C1QTNF12, ZNF426, ONECUT1, PHYHIPL, DCDC2, PAPLN, NKX2-5, MARVELD3, CDC25B, BMP4, EPGN, TRAPPC9, MANSC1, PLPP2, CD109, SH3BP2, RUSC1, ISM1, SLC2A8, FADS6, DENND2D, PIGK, SCCPDH, INSC, RSPH9, MNMIP1, AGPS, USP18, ANXA11, MCOLN2, TMEM25, ADM2, TRPC4, CFAP100, CLEC14A, KLF14, LAMA4, B3GALNT1, P3H2, FSCN2, BRINP3, NPM2, TASP1, SERTM1, P2RY2, LSP1, ZNF607, ETV4, APRT, ARL9, SCNN1G, ZNF354C, PCDHA12, CDKL2, RUNX1, PEX11G, FOXA2, WRAP73, PGAP2, FKBP4, NADK, RBM24, TM4SF18, USP4, GNG11, ARHGEF25, CASP6, PLA2R1, ATOX1, EVX2, ZNF771, SYNC, AQP11, MOB3C, ATP2B4, SALL3, ISL2, PROM1, HTR3E, FUT9, KCNJ12, CRB3, NEFH, EOMES, GNPDA1, GPR135, DRD2, COL24A1, PSMB8, CALHM2, PLBD1, RASL12, PLLP, TBX1, TLR3, CIMAP1B, STK3, PTPRM, FRAT1, RPA2, MTMR7, TAPBPL, PICK1, B3GNT9, NKX6-2, ADAMTSL5, C1orf94, RNF212, TMEM196, FAM43B, TEF, MMP14, SNRPN, RELN, UCP1, ADAP2, ZNF681, KDR, CRISP1, CA10, KCNN2, FAM78A, CSGALNACT1, KCNC2, ABCA4, EML2, MMP11, CMTR1, MEF2C, FOXE3, COXFA4L3, CRY2, TEC, LYRM9, ATP5MC2, TCF15, PAX6, C2CD4A, DBNDD2, FGF5, ROBO2, CD164L2, SLC25A21, ZNF345, ANXA4, ASCL1, LGALS3, CA14, TGFB1I1, SQOR, JCAD, HTATIP2, SNCA, CYB5R2, ARSI, KDF1, KCNV1, CALCA, CTNND2, CYP4X1, CFAP92, DERL3, EPCAM, BCL9L, CAMLG, H1-0, H1-5, CXXC5, FIBIN, PNMT, SLC15A1, TFAP2A, SAG, PARD3, OVCH1, SCP2, CCR7, SMIM43, CLDN3, ADAMTS14, TMEM62, FAAH, PCDHA6, PHF11, LGTN, EFCAB10, PROSER3, KCNA1, RIPK4, FHIT, SALL4, PENK, ZNF329, TTBK2, CFAP45, TLX3, PTPRT, ZFP28, PPP1R3G, RAB27A, PCDH8, YJEFN3, KLHL40, KCNK6, SCARF2, HPS4, KCTD19, PAPOLB, TTBK1, KDM2A, FEZ1, AOC2, IGSF23, PXDC1, GPR150, IFI30, EPO, EVC2, MTNR1B, C3orf52, KHDRBS2, C3orf62, RNH1, INPP4B, PTPMT1, TRIP6, LRRFIP1, ZIC1, H4C16, PLEKHA1, TMEM185B, FGFR2, ZNF568, MOGAT1, OR2B11, RASGRF2, TOR3A, DNAH12, SCRN1, GSX2, FAM13A, HS3ST6, CH25H, ULK2, NKX1-1, ZNF529, ATOH1, NMU, DDX60L, ENO3, TPM4, GREB1L, ASS1, GATA4, ZAR1, ADRA2B, SWAP70, TEKT1, HDAC11, DLAT, NSD1, CD40, RASSF1, IRAG1, CHFR, FRMD8, CENPB, CPLX3, KRT7, CCNP, RPS12, COPS6, ARTN, SLC16A12, KANK3, BLVRB, BCL7C, TXLNA, ADAMTSL2, OR5M11, MAST4, HTRA3, TRPA1, ADM5, ZNF296, TAFA2, USP21, CLDN9, IFNGR2, DCBLD1, GTF3C3, PUS3, RRP15, PDCD1, DTX3L, CATSPERE, DYSF, ZNF652, ZNF582, CYP27A1, MREG, ZNF569, FILIP1, TTC6, TNFAIP8, SLIT3, MACROH2A1, TRIM67, CENPV, PACSIN1, CAV2, CLEC2B, MRPS24, HOXB6, ZNF532, CFAP53, CA7, ERICH5, ZIK1, FBXO44, BLOC1S1, DZIP1, RNF220, HSD17B12, SCAND3, PIP5KL1, ABHD15, GIPC2, FRMD4B, HENMT1, HAND1, TNFRSF10C, ABCC3, WSB2, SECTM1, TACSTD2, PKD2L2, SLC19A3, MATK, LATS2, ZNF300, NIPAL4, FZD10, ALDH1A2, CLDN15, DRAXIN, MME, NALCN, THBS4, CMYA5, CFAP276, CCDC32, NDUFS2, DUOX2, SSH3, ZMYND10, SLC12A8, MEGF10, ANKLE1, ZNF470, CHRNA3, GCM2, NEU4, ZC2HC1C, ADAM29, MCHR2, CKB, RCSD1, LRRC61, SLC39A1, BMP8A, ECEL1, PTCH2, HAND2, CAMK2B, PRDM16, ALX1, TAL1, LPO, GRIN3A, FADD, LRRC4, C10orf105, TM7SF3, SNX7, ALDH1L2, CDK5, RIBC2, RHBDD1, GDF1, ATP10B, IRAK3, COL6A5, CRABP2, TTC23L, PTGDR, C17orf107, GPR149, SFRP1, FAM151B, CTDSP1, GRM1, PAK6, TPD52L1, DNAH10, MTNR1A, KCNC3, DNAI2, H4C9, KCNJ3, MACROD2, TNFSF12, HSPB8, CPXM1, GPM6A, TRAM1L1, LAMA1, HYLS1, SHISA2, CYP2S1, IL1B, FAM111A, MTFP1, MINDY1, IRX4, GHSR, LRRC73, EHD3, RHBDL1, PCDHA8, THRA, SLC44A2, EXD3, SLC16A9, NKAIN1, ELAVL4, NTRK2, DCDC2C, TGFB2, MCC, CRYBA2, GPR4, NES, LPP, IRX2, MAP1LC3A, HMOX1, RAET1L, CTF1, TUBB4A, ZNF592, BEST1, ANKRD26, RASEF, MLKL, GDF10, MYADM, AVPR1A, ABCC8, EHHADH, CATSPERT, CPNE4, KLHDC9, USH1C, ACTA1, KLRG2, RBM12B, SLC12A2, DDIT4L, UTS2, PATJ, PSMB9, EYA4, ZNF304, IAH1, G0S2, NR1H4, TTLL3, SLC41A2, HPDL, NABP2, FOXI3, SYCP1, FCHSD1, CCDC66, HS3ST4, TIRAP, TBC1D19, CYGB, CPNE8, NCR3LG1, PRELID2, RALYL, CR1L, CLDN11, ALKAL2, SLC7A4, PCDHB6, RHBG, GRM7, SLC16A6, ZNF10, SLC7A14, COBL, ZNF831, WIF1, HAAO, MAGEF1, ZNF572, SLC22A3, ARSB, PLPPR5, SYNJ2, GRIA4, APOB, KCNK12, PACSIN2, LVRN, FGF20, CRIP1, HOXA2, TFCP2, HOXC11, NKX2-6, SLC32A1, MIF4GD, THUMPD2, ADAMTS16, GRB10, INA, EID3, GNMT, H4C4, CELF4, RHOD, H1-1, NXPH2, CHST9, SHISAL2A, MAPT, ZNF454, GABRA4, ADCK1, NWD1, PALMD, ATP10A, SLC9B1, MEOX2, FGF3, PTEN, BST1, HRH3, SLC16A5, SULT4A1, PDLIM2, TMEM254, RNF207, AIFM3, GLIS3, GALR1, S100A6, CCDC122, CFAP91, GJB2, FAM47E, STX12, COL9A1, MCMDC2, OPRL1, ZNF665, ARHGAP12, RHOB, CYTH1, UQCRC1, PROCA1, C15orf40, CFAP70, KIAA1614, LRRTM1, VAX2, QPCT, MTARC2, CTSL, PGM3, IDNK, DUSP2, PPP1R42, CNGA3, CSTPP1, HMHB1, LIN7A, EIF4EBP3, A2M, ZNF844, HDHD3, SP6, SLC6A2, LYN, PLXDC1, AK1, FBN1, COPS9, EPS8L2, TMPRSS6, DDX25, CYB5A, TRANK1, AGAP3, LHX5, TICAM2, MYH14, CFTR, MYBPHL, PRDM8, SERHL2, PARVG, SLCO1A2, HES5, SLC12A4, CABYR, COL26A1, FHIP2A, GDF2, CCN1, OR51A7, IGFBP3, HSD11B1, CFAP144, WDR35, GAS7, TBX15, PRKAR1B, SEMA3E, ZNF660, CHORDC1, BCL6B, CBLN1, EIF4E, PNMA8A, FAM124B, SMOC2, SMCP, MLC1, KIF12, SACK1B, ZNF747, LHX3, HSPA4L, STRA6, TLR2, EPHA10, DMRTA2, PARP14, TMEM176A, SLC6A15, ZNF880, CEP15, KRTAP13-4, SUPT3H, KLHDC1, HOXA4, GATA2, CUEDC1, QRFPR, COL4A3, LYL1, LYRM7, IL21, GLRB, SCIN, PLIN2, SLFN12L, CIDEA, NEK9, SLC18A3, CTSV, ZNF585B, CNTN1, AKAP19, RSPO2, PPP1R9A, EMX1, TAP1, NELL1, CARD11, P4HA3, NLRP14, ME3, SH3RF3, DUOXA1, PGGHG, NOX4, SPIRE1, FIGNL1, CYP27C1, TSSK3, OLIG2, ZNF311, MINDY4, ABCB4, RPRM, LGALS8, PCDHGA6, DECR1, ACSS3, ANGPT1, TNFSF13, NOTO, PRR15, UBE2L3, COL8A1, NPBWR1, TDRP, ZNF829, PDPN, PLA2G7, NMBR, ENO2, NR3C1, HOXA9, CXCL16, DUOXA2, PLEKHG6, SH3BP5, ZNF790, ERGIC1, UPB1, SPAG8, SNX31, CLXN, HSPA2, ENTPD1, CDH2, CBLN4, GABRR2, ARAP3, ZSCAN18, THEM4, CATSPERZ, PLAAT3, NDRG2, BMP8B, CPQ, ACP1, LGALS3BP, CBLC, KCTD12, TRIM6, ALOX12, NPY, ZNF800, DNAH11, LRRC8E, NEK6, DRC1, GRWD1, POU4F3, GZMB, SOX1, KCNQ5, ZNF502, COL11A2, LRRC36, LRRC15, FOXL2, PTPRE, ZNF260, SUMO1, ESRRG, ACCS, CNNM4, TRIM15, DNAH1, RIN3, XKR8, NEK11, VWC2, EFEMP1, SDHAF1, LXN, SUOX, ADHFE1, TTYH1, BOLL, BCAR1, PRKCZ, BRSK2, DIXDC1, IGF2, STING1, SGIP1, ZNF177, SPAG16, MEF2B, MOCOS, CD274, COL19A1, IHO1, RTBDN, KCNA4, HUS1, AGBL2, CST6, SIM2, DBX2, RBM4B, SHE, PGAM2, H3C11, GABRG1, PLEK2, NAPRT, CDH12, ISLR2, POU2F2, NXNL2, ADAMTS4, SLC34A2, ESR2, SLC13A4, TSPAN9, NID1, SRRM4, GABRG3, ANKRD53, SOD3, NPAS2, CALCR, NKX2-1, SNCAIP, POLR2D, TESPA1, KRT26, DUOX1, PKHD1L1, CREB5, RSPO4, MFSD6L, CYP26A1, NAGS, SPATA32, LPAR2, C5orf52, SLC25A20, TFF2, UCN, CRACR2A, GDF7, TCERG1L, SERP2, TMCO4, WASHC5, PAMR1, IFIT3, ATCAY, NAV1, BARX2, ZFP82, DDB2, COASY, KCNH7, CLMB, TCEA3, ADH1C, LTB4R, TSPO, PHF19, PTPRB, CLEC5A, CNPY1, LAMTOR2, CYP2B6, HOXA10, MSANTD3, SLC38A2, GPX3, CD33, KSR2, RNF13, GSDMD, OPRK1, VSTM2B, PPP1R3C, DMRTC2, ZRANB1, SLC6A5, PCDH1, ECHDC1, TMEM216, DIO3, DLK1, TIPE1, PHOX2B, SLCO4C1, C10orf95, ALPK3, FBXO47, THBS2, TM4SF19, LIMD2, DNAJA4, GLIS1, NRXN1, PCED1A, BICC1, ZNF577, SACK1H, PLD6, ZNF709, C12orf56, GDF5, SLC46A2, CPT1C, UBXN2A, SCUBE2, RND2, NME5, EPHA1, NSMCE2, QNG1, HTR6, DIPK1A, RASGRP2, CILP2, ABHD1, MICAL2, EIF4G1, PFN4, TMPRSS15, OPALIN, ZNF763, PAG1, TP53I3, DAOA, ALDH2, WT1, GPRC5A, KRTAP2-1, SPATA6, GLRX, EYS, RBFOX1, GATM, TTC38

Column: 41467_2024_55340_MOESM5_ESM.xlsx-MHH-ES-1-promoter
Genes (1642): TMEM178A, YJEFN3, CD86, SULT4A1, AGBL4, TNFAIP8, ACADL, NUBP2, WNT7A, SLCO3A1, CCDC170, NEFM, OLIG1, SHISA9, ZGPAT, NRG3, TSSK3, CHAT, ENOX1, MAL2, SLITRK1, KIF17, ASXL3, UGT8, HOXC5, H3C3, RIMBP2, SNAI3, MT3, SLC17A4, CKB, MTMR9, SMTNL2, FABP1, ZNF385B, NDN, NETO1, DOK5, RAPGEF5, ZNF660, DSCAML1, RORB, WNK2, GALNTL6, L3MBTL1, WWC2, ZNF844, GSX1, ERLIN2, EPCAM, LXN, PIEZO2, ZNF614, TLR2, DGKB, ATOSA, ABCG1, TFAP2E, PPP2R3A, VASH1, P2RX7, PLK5, ZNF793, COL4A4, FAM110A, RORA, GABRG3, IRAK3, ELOVL6, APCDD1L, HOXD13, PTP4A3, ECHDC3, EPSTI1, GALNT3, PM20D1, SHISA4, FKBP11, COL26A1, RBPJ, HOXD10, NTF3, KLLN, SACK1H, KATNAL2, ZNF75A, ZNF570, CMTM7, RSPH14, SORL1, ZFHX4, ZNF10, ABCG8, EGR3, KCNA3, PERP, SDK2, SLC4A8, TBX15, TAPBP, TNFAIP3, BRME1, CELF2, MRPS33, LAYN, LHX9, ZMIZ1, PSKH2, HIC1, SCML4, DIS3L, CBLN2, CFAP107, GFRA3, ABCC8, EGR2, EFEMP1, SIM2, SNX7, GFRA1, CR1L, MCC, ADRA1B, IRX2, FABP3, MBL2, TMEM128, IRAG2, PLPPR5, COL11A2, NLRP3, TDP2, DDX50, PPP1R14A, LRGUK, SNX24, CYGB, SLC16A5, KRT18, ZMYND11, LRFN5, EMID1, TOR3A, SORCS3, CABYR, QRFPR, HBQ1, PLEKHA6, DRC2, TEKT1, EMX1, NFE2L3, GADD45B, PPT2, FAM184B, TESPA1, KCNJ15, GJB6, IRF4, HCAR1, SVEP1, MTMR11, CRYBA2, HDAC11, MSC, GREB1, TDRP, NMRK2, HOXD1, CLSTN1, CBX6, ZNF214, JAML, CGREF1, CRX, SLC35B3, BCO2, PREX2, ABHD1, PROM1, IL31RA, P2RX5, COX5B, GAD2, ASPA, RAB12, TFCP2L1, FOXF2, IL12RB2, PRKCE, KLHL29, IRX6, LMOD1, DALRD3, PLAAT5, DEUP1, BNIP5, PRDM8, CD55, SERTAD4, ZNF875, ASTN1, C8orf58, RNF13, TTLL9, SLC16A7, EIF4E3, GRIA2, GABRG1, PRR5L, TDRD5, TBC1D30, SOX8, DLK1, IFITM1, CDKL2, C1orf115, CREB5, ZNF135, NCALD, SLC24A4, CSMD2, CPNE8, ZNF341, OR6K2, ANKS1B, DLG1, FSCB, TTYH1, SPAG16, RSPH4A, GRM4, ADAMTS8, LRRTM2, DYNLRB2, P4HA3, DYSF, SNX33, VGLL2, CPPED1, IRF6, ANK2, CACNB4, VSX1, SLC38A2, SLC2A12, STPG2, NRROS, LHFPL2, PHOX2A, C1QL2, PEX11G, ZNF528, MYRIP, SPG11, RGS20, ANTXR2, ITGA8, SLC16A4, DMRT1, SH3YL1, PRDM14, TNFSF12, ONECUT1, EDAR, MYO5C, PYROXD2, PXDC1, PGBD2, VIP, SPHKAP, TMEM88, ZNF229, FOXE1, CYP19A1, FRZB, ROBO3, ADCYAP1, ABCG4, FIGN, GREB1L, LBX1, TMEM53, TM6SF1, GRIA4, SULF1, CDH16, ENPP5, WNT9B, P2RX2, CA8, MCOLN3, RNF220, COL9A3, ANGPT4, TMEM163, ZBTB20, ITGA6, SLC46A3, ANO1, GNAL, SPAG1, TTLL13, TMEM176B, CD40, TMEM92, LRTM1, CIDEA, COL16A1, ARAP2, RASSF5, TRPC6, CPLX1, FMO2, AJAP1, ZDBF2, CYP2S1, EPHA5, CA7, CERS6, PAOX, FSHB, LMX1B, GHSR, EFCAB10, SART1, MTCL3, ZNF454, RBP7, HOXC6, CCNL1, TRAF6, SEC31B, FGF3, ZNF501, LY86, TAGLN2, NEFH, PPP1R3B, CFAP161, LOXL2, AVPR1B, KCNK2, MTNR1A, SIX6, TAFA4, ASB10, DGKZ, C16orf86, C11orf21, PLLP, DST, ESAM, NXPH1, DENND2B, SEPTIN5, CSF3R, EDNRB, NME9, CILP2, TFPI2, ZNF232, SYMPK, SVIL, RBFOX3, PPP1R1B, MARCHF4, MARVELD3, GDF7, ITPRIPL2, TGFB1I1, LAMP3, RASSF10, PRRT3, KCNQ4, RUNDC3B, MARVELD2, VIPR1, GAS2, TNFSF12-TNFSF13, ARAP3, RBM20, C10orf71, MYH14, MNS1, MECOM, ADRB3, NTRK2, CABLES1, SLC60A1, SLC35D3, PRELID2, PATE1, TMEM42, WNK4, ARSG, KL, ADAMTS14, PLCB4, VENTX, SERTM1, NEK3, LMX1A, CALHM2, CD14, GXYLT1, CSNK1A1L, FILIP1L, CDRT4, GAREM1, AOX1, TRIM34, NPAS3, IMPACT, FMN2, LRP2, SUSD4, ASCL1, SNCA, CARD14, PLA2G2A, TMPRSS13, PTRHD1, SACK1A, ALKBH3, RGS7, B4GALNT2, AADAT, RHOU, TMEM62, GFI1, SPMAP2L, DNAH17, GATA4, C1orf94, EPHA3, SBNO2, GPR158, ALDH1L1, MAST4, AHNAK, SLIT2, GIMAP5, C3orf52, TYMP, CDH1, BMP8A, CRHR2, HTRA1, RNF17, HRH4, MAFB, PAK6, KCNK12, ST6GALNAC2, MT1B, ADHFE1, H2AC12, FBXL16, ANK3, PCSK1, CRABP2, SLC35D2, FOXN1, PRXL2A, GPM6A, ZC2HC1A, TPM1, FXYD4, ASTE1, CMSS1, RXRG, AGAP2, MIS18BP1, PDE3A, PAK5, GABRB1, MINAR1, RNH1, TRPA1, CFAP251, RPRM, LYPD1, ATP5IF1, MTNR1B, NGF, ZNF544, CFAP276, ARL9, ISM1, ST18, CRYM, ZNF132, TMEM121, TBC1D1, KCNJ3, ZNF529, GRID1, COL4A3, ADGRV1, UNC93A, PPP1R3C, SLC25A21, CTSA, RIMKLA, SLAMF7, TMEM176A, LRP1B, CGAS, PIRT, SHISAL1, ICAM1, ZEB1, CRISP1, HMGB4, SYT17, KAZN, RHEX, TFAP2A, PRTG, OMG, RUNX2, GJB2, TMEM108, SNED1, PPARG, CYP4X1, SPAG8, SMOX, CEND1, ADGRA1, TENT4A, TBC1D24, TMEM181, KCNK1, VAT1L, NPTX2, OR51G1, MYOD1, BCL6, TACR3, TRIM17, SLC44A1, SOX5, HHLA2, OXR1, MOB3C, IL1R1, BMP4, PLOD2, MICU3, HTATIP2, CTXN2, CLRN1, PIK3AP1, STARD5, ZNF585A, HELT, SNX31, CYB561, PPP1R42, FIGLA, EFNA4, ECSIT, C20orf202, FOXG1, LGALS8, TRIM71, LNX1, VSTM2A, AHCY, PIK3CD, MTERF1, RASGRP1, LSR, TAPBPL, PCDHB1, KCNJ2, MOCOS, HS3ST6, GULP1, RUFY1, RAP1GAP, ARHGEF10L, CHST9, P3H4, EPB41L3, HSPA4L, BBOX1, FOXS1, SLC4A2, HENMT1, LRATD1, GRIN1, CARD10, FAM170A, NEUROG2, ZNF772, ZNF239, SPATA32, ENC1, DHRS9, IGFBP3, LGALS1, OPRK1, RPL26L1, THEM4, ST8SIA4, KCNA1, SORBS3, TTPA, TUBB2B, EGFLAM, WSCD2, F10, JPH3, C11orf87, ARTN, OPN5, ARMH1, C10orf90, OR2L13, ZNF710, PRRT1, LEP, PNMA8A, CDH13, TIGD7, XAF1, CCND2, UNC80, MCRIP2, TEX30, FBN2, ESR1, DCSTAMP, TUBA8, SYNM, ACP7, ABCC3, PFKFB2, AKAP19, TSHR, ACADS, GRIK1, FGF12, ISLR2, S100A6, CTHRC1, PNLIPRP1, WNT1, NEFL, OR14J1, SGIP1, RFESD, NEUROG1, MSLN, ADORA1, MIXL1, TMEM270, INSYN2A, PGAP2, ABCG5, HSD17B12, ASB2, DBX1, RSPO4, PHYHIPL, PLEKHG6, ST8SIA1, PGCKA1, ZNF432, ZNF839, RBM15B, KCNJ8, SPINT1, KCNC3, SGCB, PTK2B, DDX10, FGF10, COX17, HOXB1, GUCY1A2, INSM2, ATOH1, STC2, SHISA3, CLDN6, ARHGAP20, ADAMTS12, TLL1, SLC16A6, NOLC1, DUOXA2, ZNF433, COL23A1, SFRP1, CIART, USP4, KLHL31, HOXB6, ZSCAN1, LMO7, GLI2, POU3F3, TBXAS1, ARHGEF25, MYCBPAP, IL19, NXPH2, TMEM51, SP5, SHISAL2A, EMX2, CCN6, NMBR, NPR3, RXFP3, USH1G, SNAP91, KCNMB1, DMRT3, ACSS3, DNAH10, CTSK, CHPT1, RAPGEFL1, OR9A2, IL3, TMEM196, GABRB2, AGT, PLK2, SOX17, RIMS4, VWA5B2, GSX2, IRF5, MAP9, MMP2, MARCHF11, TP73, CEBPZOS, FRAS1, SLIT1, CLK2, PRKG1, ZNF503, PEG10, SYPL2, POSTN, ARHGDIG, NALF1, CLSTN2, IL10, PBLD, ENPP4, NCK2, CCDC122, DEPDC7, ANKMY1, TRIM69, ZNF790, THSD4, ANKRD53, RASGRF2, BRMS1L, BRINP2, TRABD2A, TNIK, S1PR1, MYLK, OLIG3, MOV10L1, WNT3, CFAP70, PHLDA2, GPR31, RNF39, FOXF1, ARRDC4, DCP2, SLC22A8, TMCO4, MATK, CATSPER1, QPCT, SKOR1, LPAR6, ECHDC2, IQSEC1, ONECUT2, CALCA, CYB5R2, CYP7B1, MPZL3, CYP1A1, VSTM2B, MAD2L1BP, ANKRD6, NMU, GMPR, DPYSL5, ANKRD34B, FAM174A, MME, PMP22, SLC10A4, ZSCAN9, GRM1, RHCG, HAAO, HCK, TICAM2, SPDYA, CCKBR, DPP4, RPA2, ASIC4, BMPR2, ALDH1A2, NAF1, FADS6, ACSL1, IRF2, ZDHHC22, MATN3, PTF1A, RARA, IGFBP7, ZFAND4, ITPR2, NABP2, PI4K2B, TOGARAM2, PTPRB, FGF5, TAAR2, NLRP14, DRC1, HS3ST3A1, PLEC, CXCR4, SCNN1G, OVOL2, GATA5, KANSL3, CRACR2A, SCUBE2, NT5E, UBE3A, CACNA2D3, IFT74, MFSD2B, CCDC197, FOXB2, KLHDC7A, ADAMTS18, TRAM1L1, SMIM5, MAGOH, TEX14, MTARC2, NKX2-6, ARSI, DSCAM, MAFA, MATN4, DUSP1, COL1A1, SLC4A5, CCSER1, COL6A3, ME3, ABI3, RBM24, OR9Q1, ZNF300, PRKCH, GPER1, CYP4V2, CRTC3, ALOX5, SLC30A10, ESPN, TLX2, TSPAN32, HMX2, CH25H, SDC4, ZBTB14, SLC22A2, KRTAP20-2, KCNK13, SPSB4, CDC14A, CCNJ, KLK1, SLC27A6, BCL11A, PPP1R18, NPNT, CFAP69, OR52M1, EPO, THSD7B, RSL24D1, CACNA1A, HNF1B, HEMGN, RGL3, PTCHD4, FZD10, TMEM200B, HOXB3, APBA2, HSPA2, PRDM16, SGK1, SSTR2, SOCS2, SERP2, KCNK5, TRIM67, STOX2, CTNNA2, SLC16A12, TACSTD2, GRB7, SOX14, CHST2, PACSIN1, DIO3, PTGER2, LMCD1, FEZF2, PTCH1, H2AJ, TMEM179, GRIN2A, CNTNAP5, SORCS1, MMP25, NKX6-2, SLC13A5, SLC18A3, GDF10, YIPF3, ELAVL2, HES3, COL25A1, ZNF154, LRRC3B, PPM1E, NALCN, EMILIN2, MYO18B, IAH1, ZFHX3, FER1L6, PNPLA5, IGF2, DNAJA4, CHI3L2, CTNNA1, ZNF607, MYH11, NFASC, CARMIL2, PRDM6, SLC6A3, GABRA5, RTBDN, FAM47E, GABRA4, TNFSF13B, HMCN2, SLITRK5, KCNN2, NOL4, SLC9A3, UBE2E3, POFUT4, CEP41, SCGB3A2, NID1, PGAP1, ABHD10, MYOCD, GFRAL, PATE3, CIMAP1D, CD8A, PLEK2, HLX, COXFA4L2, HCN4, NME5, ZNF223, RNF135, VTCN1, HHIP, ASCL2, MAGI2, MRPS14, TSPEAR, RIMS2, DRAM1, ADGRG6, ZNF585B, MDGA2, SNTB1, GRIP1, ANKRD11, IRGC, DLX6, CCDC63, NR3C2, ZNF572, ALDH1L2, ARHGAP24, CLDN4, PLA2G12A, PLPP2, FXYD2, LCK, GRIK3, MCF2L2, TCF15, C1orf198, ATP12A, HS3ST2, KLK10, RNF207, OR8D4, CXXC5, RIPK3, SMTNL1, H2BC12, NRXN1, NTNG2, ACSF3, SLA, PACSIN2, EYA4, ZNF350, PPP1R36, ACKR2, LY6K, CA10, ABCB1, GRM7, SEPTIN9, HYI, WDR35, REC114, COL2A1, KIAA1755, SLC46A2, AK5, ZNF366, CHGA, TRIL, LDHC, AP3S2, VCAN, HOATZ, ADGRL2, MMP15, FOXL2NB, NFKBIZ, FN3K, PPL, DUOX1, COX6C, CD151, WFDC12, TNFRSF13C, FAM110C, SMCO2, DNAH1, MFRP, SMIM43, LEPR, L1TD1, RASGRF1, DOK6, MANEAL, TSPAN9, SSPN, ZNF615, CHAD, LILRB5, KY, GNAO1, NPBWR1, KCNH2, DNAH14, SLC37A3, GRID2, IQGAP2, RPP30, YOD1, RNLS, UTS2, COL3A1, RYR1, KLK7, MBP, RSPO1, THBS1, ZNF541, C5orf52, IL17B, MAD2L2, CC2D1A, COX6B2, LRRC4, MARCHF3, CPQ, RBM47, LRRIQ1, PENK, SSTR3, AP2A1, FAAH, ACTA1, DNASE2B, MS4A4A, GPR83, FLG2, UPP1, KCNV1, GPR137B, KCNMA1, BMP3, CATSPERZ, RNF44, SEZ6L2, SRD5A2, PDGFRA, VSNL1, BTG4, KLHL35, SPAG17, PAQR9, FAM174B, MYL1, MGAT3, TTYH2, VWC2, LVRN, DEGS2, HIF3A, HOXB2, PRKAR2A, MGA, MIDN, TBX1, LBX2, NHSL1, CPLX2, ALDH1A3, FOXN2, SLC25A46, FOXI2, LACC1, NPPC, HLA-DRA, NEUROD1, HAS3, TIFAB, TBX20, EVX1, JAK3, TNFRSF10B, SYNDIG1, ABCB4, GAD1, LHX1, OTUB1, MRAS, ZNF234, BMP8B, ACSL6, NFATC4, BIRC3, ZMYND15, FAM13A, PCDHA10, PARVG, MLF1, AMPD3, RNF180, NEK11, CSGALNACT1, SLC30A8, CCNP, ACP5, ST6GAL1, CXCL12, NKAIN3, EGLN2, H1-8, MAP6, NPTX1, TSPAN18, G0S2, CEP20, BDNF, CA1, CRISP2, ZHX2, LRRN1, ZNF606, CHRNA3, HOXB5, GLRA3, HLTF, ST8SIA2, C10orf53, DNAJC6, CPXM1, PCDH8, FSTL4, UBQLN1, CTCFL, GRHL3, GALNT11, BOK, TENT5B, ACVRL1, TSPAN19, DKK3, ACP1, NPAS4, NEUROG3, DDX25, RASGEF1A, CCNA1, BHLHE40, SLFN12, ZNF688, TBX2, EMILIN1, RASGRP4, ADORA2B, CNR1, GPHN, DDN, ZNF345, ROR2, GNGT2, PBX3, RHOB, INSM1, TGFB3, CPNE9, C2CD2, CDH3, TMEM171, CCDC28A, DYDC2, PCP4L1, MED24, FKBP10, RAB3C, CARD11, PLCH1, RPS6KA5, USP44, GBE1, CACNG2, OR51B5, FOXB1, KCNB1, CD248, SYT14, KANK1, PTGER1, GPR12, PAPLN, HTR1A, TMEM25, SLC40A1, CROT, CST9L, CERKL, BUD13, KLRG2, LHX3, HAS2, FOXI3, CRYAB, IRX4, TMPRSS7, SLC32A1, BAIAP3, TSSK1B, ETS2, TAC1, POU2AF3, CADPS, KCNE1, SYNC, ADAMTSL5, CNIH3, CDX2, CASP8, VAMP2, GHDC, F2RL1, TFDP1, NKAIN2, TSPAN5, DUOXA1, ENKD1, RRP15, HRH3, UBE2QL1, SHISA2, COQ2, HVCN1, H4C6, GSS, ZNF763, DNMT3A, SH3TC1, TOX3, EBF1, CDO1, PLA1A, NEDD9, PRSS23, EPHX4, ZNF134, GLIPR1L2, CASQ1, SLC17A6, CREG2, ANO3, TSPAN31, FAM78A, SYT6, PSMB8, NSG1, KCNK9, OTP, TRIM59, GAL, EOMES, GSDMD, CSNK1E, FOXL2, LOXL4, SCUBE3, RERE, SLC37A2, BCL7B, SCAND3, ZNF513, ZNF518A, FGFRL1, ZDHHC12, H2BC3, IL12RB1, VARS2, BOLA1, GRIN3A, ZMYND8, GBX2, SRRM4, PTPMT1, BHLHE41, C12orf56, EFNA5, MYO5B, GIMAP8, NXNL2, CHL1, GALNT15, LEF1, CYTL1, ZBBX, TP53AIP1, CHP2, MLNR, NKX2-1, DSC3, CD164L2, CRACD, ELOVL4, BHLHE23, HPCA, SPINK7, ELOVL3, MINPP1, IHH, HAND1, ZNF385D, KCNMB2, ARPC1B, GJD2, SPTSSB, KDR, RGCC, HCN1, RIPPLY2, RHOF, SLC24A2, OTOP2, IL37, CLDN3, C6orf62, PRDM5, GNG2, ZBTB8B, GPRC5B, RFTN1, PMEPA1, GPRC5C, CEBPA, PCSK5, ZIK1, CYP24A1, KCNK4, NR2E1, TTC23L, CHFR, DUOX2, UNC5C, ASIC2, ZNF426, SCN4B, RIPOR1, HOXC4, BARHL1, COL24A1, TSHZ1, STAC, PRDM13, ZBTB7C, UCP1, NKX1-1, SARM1, TAS2R60, PSD3, NPPB, CEP15, SYBU, ATP13A4, MICAL2, PPP1R3A, ITGA2, DHH, CCRL2, B3GAT2, SH3GL2, DERL3, COL1A2, TPPP3, WT1, STXBP5L, VGF, SLC16A10, SALL3, PICALM, CDK5R2, NPHS2, KLHL14, PDE4B, GDNF, SERHL2, APOBEC1, ATP10A, BTNL3, TNFRSF9, PDE1C, S100A11, PET117, NELL1, NANOG, ZACN, PUS3, NCKAP1L, DDIT4, DNAH11, FAIM, MGAT4C, LIPG, GALR1, RGS8, BARHL2, ZNF879, THBD, OVOL1, CACNA1D, GALNT16, LDLRAD4, ASPNAT, TAL1, DACT2, PNMT, DCANP1, CRIP1, LRRC8B, CFAP53, XIRP2, PI16, MPPED2, TMEM215, NOS3, WNT2, PDLIM2, NAALAD2, NPM2, EDN3, FAM163A, KCNA4, SLC12A8, GTPBP2, ARL4A, BEND7, ZNF677, FAM151B, SETD9, NDUFAF3, ZNF638, WNT7B, EXPH5, MDGA1, KCNC4, ABRACL, CBLN1, LRIF1, HNRNPH3, MYLK3, UTRN, GOLIM4, SLCO2A1, SLC5A9, ALPL, PAX6, GOLGA7B, ATP9A, EN1, FHL5, SFMBT2, COBL, PATJ, RICTOR, KRTDAP, WRAP73, RAD51AP2, NMI, SPINT2, ZSCAN16, TMEM52B, MAF, TNS3, ZNF582, CEACAM21, CCDC85C, SLC25A27, VWA3B, ERG, NKAIN4, SPATS2L, MCOLN2, AKR1B1, DYNLT5, CYP26A1, PTPRN, SOX21, PRR15, GPR6, CHRNA7, ALKAL1, FGG, B3GALNT1, ZNF283, SLIT3, ANGPT2, FOXP1, EIF4EBP3, SF3B6, OLIG2, CWH43, AADACL3, KCNJ16, NTRK3, PTCH2, TET2, CYP1B1, AKR1E2, FYN, DMRTA1, OLFM1, TACR1, QNG1, PLEKHG5, ADAMTS16, HAVCR1, SRP14, ZNF418, SLC9B1, SERPINA1, MEIOC, GPR150, GALNT17, PGR, COCH, GNG13, FOXQ1, MNX1, CPEB3, HNF4A, RAB37, TRH, RAET1L, CELF4, ATP6V1C2, OSBPL5, FEZ1, CYP11A1, KHDRBS2, ST14, HIVEP2, RPS6KA2, CALCR, ARFRP1, SH3RF3, ZNF880, LHX5, MKX, RIC3, SLC30A2, KIF19, FDXACB1, PLXNC1, MLIP
